Gene lists read by software from the paper's tables and supplementary files (Rummagene). Names were converted to human gene symbols, whatever the organism studied; row order is not kept.

Genes (904): ABCA9, ABCB1, ABCC4, ABCG2, ABHD14B, ABHD3, ABTB2, ACAA2, ACE, ACE2, ACKR3, ACSBG1, ACSS1, ACTA2, ACVRL1, ADAM17, ADAMTS20, ADAMTS4, ADAP2, ADARB2, ADCY4, ADGB, ADGRE1, ADGRE5, ADGRF5, ADGRL4, ADHFE1, ADORA3, ADRB2, AEBP1, AFAP1L1, AFAP1L2, AGT, AHNAK, AIF1, AK7, AK8, AK9, AKIP1, ALDH1A1, ALDH1A2, ALDH1L1, ALOX5AP, ALPL, AMPD3, ANG, ANGPTL4, ANKRD34B, ANKRD35, ANKRD66, ANKUB1, ANLN, ANO1, ANTXR1, ANXA1, ANXA3, APBB1IP, APOLD1, AQP1, ARHGAP10, ARHGAP31, ARHGAP42, ARHGAP6, ARHGDIB, ARHGEF10, ARMC3, ARSG, ART3, ARX, ASB2, ASGR1, ASPA, ASPN, ATF5, ATP10A, ATP13A5, ATP2A3, B4GALT1, BACE2, BANK1, BBOX1, BCAM, BFSP2, BGN, BICC1, BIN2, BLNK, BMP2, BMP4, BMP7, BMPR1B, BRINP3, BST2, BTBD17, C1QA, C1QB, C1QC, C1QL1, C1QL2, C1QTNF7, C1S, C2orf81, C3AR1, C5AR1, CA14, CA8, CA9, CACNA2D2, CALCRL, CALML4, CAPG, CAPSL, CASKIN2, CASP3, CASQ2, CAST, CATIP, CAV1, CBLN2, CCDC13, CCDC141, CCDC146, CCDC3, CCDC33, CCDC40, CCDC81, CCR5, CD109, CD14, CD163, CD180, CD248, CD274, CD37, CD52, CD53, CD82, CD84, CD86, CD93, CDC42EP1, CDC42EP2, CDCA7, CDCA8, CDH5, CDHR3, CDHR4, CDK6, CDKN2C, CEBPA, CEMIP, CENPA, CENPF, CFAP184, CFAP263, CFAP43, CFAP44, CFAP45, CFAP46, CFAP52, CFAP54, CFAP57, CFAP69, CFAP70, CGNL1, CHADL, CHEK2, CHP2, CKAP2L, CKS1B, CLDN10, CLDN2, CLDN5, CLEC14A, CLEC3B, CLEC5A, CLIC5, CLIC6, CMBL, CMTM6, CMTM8, CNN1, CNN2, COBLL1, COCH, COL12A1, COL13A1, COL15A1, COL16A1, COL18A1, COL1A1, COL1A2, COL27A1, COL3A1, COL4A5, COL6A1, COL8A1, COL8A2, COL9A3, COLEC12, COPZ2, COX4I2, COXFA4L2, CPED1, CPM, CRABP2, CRB2, CRISPLD2, CRYBB1, CSF1R, CSF3R, CSPG4, CSRP2, CTSC, CTSK, CTSO, CTSS, CUX2, CX3CR1, CYP1B1, CYP26B1, CYP2J2, CYSLTR1, CYTH4, DAB2, DACH1, DBX2, DCDC2, DCX, DDC, DDR2, DECR1, DEGS2, DES, DGKH, DIO2, DLX1, DLX6, DNAH11, DNAH12, DNAH5, DNAH6, DNAH9, DNALI1, DNASE2, DRAXIN, DRC1, DRC12, DRC2, DRC7, DRC9, DSG2, DSP, DYNLRB2, EBF1, EBF3, ECEL1, ECM1, ECM2, EDEM1, EDN1, EDN3, EDNRA, EFCAB10, EFEMP1, EFEMP2, EFHD1, EGFLAM, EHD2, ELFN1, ELK3, ELMOD2, ELOVL1, EMCN, EMID1, EMILIN1, EMP1, EMP3, ENG, ENGASE, ENKUR, ENO4, ENPEP, ENPP1, ENPP6, ENTPD1, ENTPD2, EOGT, EOMES, ERBB4, ERG, ERICH2, ERICH3, ESAM, ETS1, EVI2A, F11R, F13A1, F2R, F3, F5, FA2H, FAH, FAM111A, FAM114A1, FAM149A, FAM161A, FAM180A, FAM216B, FANK1, FAS, FBLN2, FBLN5, FBLN7, FBXL22, FCER1G, FERMT3, FGD2, FGD5, FGFR2, FGFR3, FHAD1, FIBCD1, FIBIN, FILIP1L, FKBP7, FLI1, FMNL3, FMO1, FMOD, FN1, FOXC1, FOXQ1, FOXS1, FRMD8, FZD2, FZD6, GAB1, GABRG1, GAD2, GAL3ST1, GALNT10, GALNT6, GATA2, GCH1, GCNT1, GDF5, GFAP, GGT5, GIMAP6, GJA4, GJB1, GJB2, GJC1, GJC2, GJC3, GLDC, GNGT2, GOT1L1, GPC3, GPC5, GPER1, GPLD1, GPR17, GPR183, GPR34, GPR4, GPR62, GPRC5C, GRIK1, GRIN2C, HAPLN2, HAVCR2, HBB, HCK, HCLS1, HDC, HEG1, HEMK1, HES5, HEY2, HEYL, HIGD1B, HK2, HLA-DMA, HMCN1, HMGB2, HMGCS2, HMMR, HOMER3, HOPX, HPGD, HPGDS, HRC, HSD11B1, HSPA12B, HSPB1, HSPB2, HSPG2, HTR3A, HYDIN, IAH1, ICAM2, IER2, IER3, IFI35, IFIH1, IGDCC4, IGF1, IGFBP6, IGFBPL1, IKZF1, IL10RA, IL10RB, IL21R, IL6R, INMT, INPP4B, INPP5D, IRF5, IRF8, ISG15, ITGA1, ITGA7, ITGAM, ITGB2, ITIH2, JAG1, KANK1, KANK2, KANK3, KCNE2, KCNJ13, KCNJ16, KCNJ8, KCNK6, KCNMB1, KDR, KHK, KIAA0040, KIAA2012, KIF26A, KIF6, KIF9, KL, KLF15, KLF2, KLF4, KLF5, KLHL4, LAMA1, LAMA2, LAMA4, LAMC3, LAPTM5, LAYN, LCA5, LCAT, LCN2, LCP1, LCP2, LEF1, LFNG, LGALS3, LGI4, LHFPL3, LHX1, LHX5, LHX6, LIMS2, LITAF, LMNB1, LMOD1, LNX1, LOXL2, LPAR1, LPAR4, LPAR6, LPCAT2, LRRC23, LRRC3, LRRC32, LRRC36, LRRC46, LRRIQ1, LSM11, LSR, LST1, LTBP1, LUM, LY86, LYL1, LYN, LYVE1, LYZ, MAFB, MAK, MAOB, MAPK15, MATN4, MCAM, MCM7, MDH1B, MECOM, MEGF11, MEIG1, METRN, MEX3A, MFAP2, MGST1, MLF1, MMP14, MMP15, MMRN2, MNS1, MOG, MORN5, MPEG1, MPZL2, MRAP2, MRC1, MRC2, MRO, MS4A7, MSX1, MXRA8, MYB, MYCBPAP, MYCN, MYH11, MYL9, MYRF, NCF1, NCF2, NCKAP1L, NDST3, NEK5, NES, NEU4, NEXN, NHLH2, NID1, NKD1, NKX2-2, NKX6-2, NMB, NME5, NMRAL1, NOS3, NOSTRIN, NOTCH3, NOTUM, NPNT, NPY, NR2E1, NRARP, NRIP2, NTN4, NUDT14, NUF2, NXPE4, NXPH1, NXPH3, NXPH4, OAF, OCA2, OCLN, OLFM3, OLFML3, OSR1, OTX2, P2RY12, P2RY13, P2RY14, P2RY6, PACRG, PALD1, PALLD, PAMR1, PAPSS2, PAQR5, PARD6G, PARVB, PAWR, PBK, PCDH15, PCDH18, PCOLCE, PCOLCE2, PDE3A, PDE3B, PDE5A, PDE8A, PDGFB, PDGFRA, PDGFRB, PDGFRL, PDLIM1, PDLIM2, PDLIM3, PDPN, PECAM1, PERP, PGF, PHGDH, PHKG1, PHLDB1, PHLDB2, PIGZ, PIH1D2, PIK3CG, PIR, PLA1A, PLCB3, PLCD4, PLCE1, PLD4, PLEK, PLEKHH1, PLEKHH3, PLIN5, PLN, PLS1, PLXDC1, PLXNB1, PLXNB3, PNOC, POLK, PON3, PPCDC, PPFIBP2, PPIL6, PPP1R14A, PPP1R18, PPP1R36, PPP1R3C, PRC1, PRCP, PRELP, PRKCD, PRKCQ, PRLR, PROM1, PROS1, PRR32, PRR5L, PRRG4, PRRX1, PSMB8, PTGIS, PTGS1, PTH1R, PTPN18, PTPN6, PTPRB, PTPRC, PTPRM, PXDC1, PYCARD, RAB3IL1, RAC1, RACGAP1, RANBP3L, RASAL3, RASGRP2, RASGRP3, RASIP1, RASL12, RASSF3, RASSF4, RBMS2, RBMS3, RBP2, RBPMS, RBPMS2, RCN3, RCSD1, RDH5, REC114, RELN, RFTN2, RGMA, RGS20, RGS22, RHOG, RHOJ, RIMS3, RNASE4, RND3, ROBO4, RORB, RPS6KA1, RRAD, RRAS, RRM1, RRM2, RSAD2, RSPH1, RSPH4A, RTP4, RUNX1, RXFP1, S1PR3, S1PR5, SALL1, SALL3, SAMHD1, SAMSN1, SCARA3, SCN7A, SCNN1A, SELENBP1, SEMA3D, SERPINB1, SERPINB6, SERPINB9, SERPINF1, SERPING1, SFRP1, SFT2D2, SH3BGR, SH3BP4, SHC4, SHE, SLA, SLC11A1, SLC13A3, SLC13A4, SLC14A1, SLC14A2, SLC15A2, SLC15A3, SLC16A12, SLC16A4, SLC16A6, SLC16A8, SLC16A9, SLC19A1, SLC19A3, SLC22A6, SLC22A8, SLC25A18, SLC27A1, SLC29A3, SLC2A12, SLC2A5, SLC32A1, SLC38A11, SLC38A5, SLC39A12, SLC39A8, SLC40A1, SLC4A2, SLC4A5, SLC6A11, SLC6A13, SLC6A20, SLC6A9, SLC7A10, SLC7A2, SLC9A9, SLCO1A2, SLCO2B1, SLFN5, SMOC1, SMTN, SNED1, SNTN, SNX22, SOD3, SOSTDC1, SOX18, SOX21, SOX6, SPA17, SPAG16, SPAG17, SPAG6, SPAG8, SPATA24, SPC25, SPEF2, SPI1, SPP1, SPRY1, SRGN, SST, ST3GAL6, ST6GALNAC2, STAB1, STARD8, STK33, STMND1, STOML3, SULF1, SUSD5, SVIL, SWAP70, SYN3, SYNDIG1L, SYNGR2, TAGLN, TBC1D4, TBX18, TBX2, TBX3, TBXA2R, TBXAS1, TCEA3, TCIRG1, TDRP, TEK, TEKT1, TFPI, TGFB1, TGFB1I1, TGFB3, TGFBI, TGFBR1, TGFBR2, TGM2, THBD, TIE1, TIFAB, TIMP4, TINAGL1, TIPE2, TLCD1, TLR7, TM6SF1, TMEM119, TMEM123, TMEM125, TMEM132C, TMEM163, TMEM176A, TMEM204, TMEM212, TMEM252, TMEM255B, TMEM278, TMEM37, TMEM45A, TMEM63A, TMEM72, TMEM88, TMEM98, TNFAIP6, TNFAIP8, TNFRSF1A, TNFSF12, TNS2, TOP2A, TP73, TPRN, TPX2, TRAF4, TREM2, TRIB1, TRIM47, TRIM56, TRIM59, TSPO, TST, TTC12, TTC21A, TTLL3, TTLL6, TTYH2, TYROBP, UACA, UBE2C, UBXN11, UCMA, UCP2, UGT8, UNC5B, UNC93B1, USHBP1, VAMP5, VASN, VASP, VAT1L, VAV1, VCAM1, VCAN, VIP, VIT, VSTM4, VWA3A, VWF, WDR86, WFDC1, WNT5A, WTIP, WWTR1, XAF1, ZFHX3, ZFYVE21, ZIC1, ZIC2, ZIC3, ZIC4, ZMYND10
Column: Table_2.XLSX-Sheet1-Symbol

Paper: PMC13683745
